Source: Rummagene, which extracts columns of genes from supplementary tables. Genes are given as human symbols even where the study used another organism, and not in the table's order.

Genes (316): A2M, ABLIM1, ACTN1, ADAM11, ADAM12, AGRN, AIFM1, AKAP9, ALB, ALOX12, AMBP, ANK1, ANKRD1, ANKRD23, ANXA2, ANXA5, APBA1, APBA2, APBB1, APBB2, APBB3, APOD, APP, ARAF, ARHGAP17, ARID3A, ARRB2, ASB3, ASCC2, ASF1B, ATN1, B2M, BCAP31, BHLHE40, BLMH, BLNK, BMP10, BMP2, BMP4, BMP7, BRCA1, BRD1, BTK, C1QA, C1QBP, C1QTNF5, C3, CALCR, CALM1, CALM2, CALR, CAPN3, CARHSP1, CASP8, CAV1, CD247, CD44, CDH5, CEACAM1, CEBPB, CFH, CFHR4, CLIC1, CLSTN1, COL10A1, COL17A1, COL18A1, COL1A1, COL25A1, COL2A1, COL4A1, COL4A2, COL7A1, COL8A1, COPS5, CPB2, CPN1, CRCT1, CREB1, CRKL, CSTA, CSTB, CTNNA1, DAB1, DAB2, DCTN1, DHDDS, DHFR, DISC1, DKK1, DOCK2, DPPA4, DSP, DST, DYNLL1, EFEMP1, EFEMP2, EIF2B3, ELN, EMD, ENTR1, EPB41, ERBIN, EWSR1, F13A1, F2, FABP4, FASLG, FBL, FBLN1, FBLN2, FBLN5, FBN1, FCN1, FGF7, FGFBP1, FHL2, FKBP1A, FN1, FNBP1, FUBP1, GAB1, GDF5, GFAP, GOLGB1, GRB2, GSN, GSTK1, GTF2I, HABP4, HGS, HK3, HMG20B, HMGA1, HSPA5, HSPD1, HSPG2, IBTK, IDE, IGF1, IGF2, IGFALS, IGFBP3, IGFBP4, IGFBP5, IGFBP7, IKBKE, ILK, ITGAV, ITGB5, IVNS1ABP, JAK1, KCNQ1, KDR, KIF15, KLC1, KLK13, KLK3, LACRT, LAMA1, LGALS3, LMNA, LOX, LOXL1, LPA, LRP1, LRP2, LRP6, LRRK1, LTBP2, MAFG, MAG, MAN2A2, MAPK1, MAPK3, MARK4, MATN1, MATN2, MDFI, MEN1, MEP1A, MEP1B, MFAP2, MMP14, MMP2, MMP9, MOB1A, MPG, MRPL44, MSTN, MYH9, MYOC, MYPN, NAE1, NARF, NCSTN, NF2, NFATC2, NFYA, NID1, NME2, NOTCH1, NUAK1, OBSCN, PAK2, PAK5, PAPPA2, PCNA, PHB1, PINX1, PKD1, PKN1, PKP1, PLAU, PLCG2, PLEC, PLG, POLR2C, POLR3F, POU3F1, PPL, PPM1B, PPP1R8, PRB3, PRELP, PRKAR2A, PRKCA, PRKCE, PRKCI, PRKD1, PRRC2A, PRTN3, PSMA1, PSME1, PUF60, PZP, RAB8B, RABAC1, RAC1, RAC2, RAD51, RANBP9, REG3A, RXRA, RYR2, RYR3, S100A10, S100A7, S100A8, S100A9, SCARB2, SDC2, SERBP1, SERPINE1, SH3BP5, SH3YL1, SHC1, SIRT6, SLC25A6, SLC27A6, SMG1, SOS1, SPP1, SPTAN1, SPTBN1, SRF, SRRT, SSBP1, STC2, STK24, STX1A, SUMO2, SUMO3, SYN1, SYNE1, TACC3, TAGLN, TAL1, TCAP, TF, TFPI, TGFB1, TGFB2, TGFBI, TGFBR2, TGM2, THBS1, TMPO, TNC, TNFRSF14, TNRC6A, TOR1A, TRIB3, TRIM28, TRIOBP, TRIP10, TRIP12, TRPV5, TTN, TTR, TXN, UPF1, UPF2, UPF3A, UPP1, UPP2, USF2, VASN, VCAN, VHL, VIM, VTN, VWF, XRCC4, YAE1, YWHAZ
Column: M900008-MCP200_Supplemental_Table_6.xls-Sheet1-Unnamed_2
Caption: [Supplemental Data]

Genes (294): A2M, ACBD3, ACHE, ACTA1, ADAM12, ADAMTS1, AGO2, AKAP9, ALB, ANK1, ANKRD1, ANKRD2, ANKRD23, ANXA2, ANXA5, APBA1, APBA2, APBA3, APBB1, APCS, APIP, APOA2, APOD, APOE, APOH, APP, APPBP2, ARAF, ARID3A, ATF2, BAG6, BCAP31, BFSP1, BGN, BLNK, BMP2, BMP7, BRMS1, BTK, C1QBP, C1QTNF5, C3, C5, CALM1, CALM2, CATSPERT, CAV1, CBL, CBLB, CCL21, CCL5, CCN1, CCN2, CD44, CEBPB, CEP126, CFB, CFH, CFHR5, CFP, CHGB, CLSTN1, COL10A1, COL18A1, COL1A1, COL1A2, COL25A1, COL2A1, COL3A1, COL4A1, COL4A2, COL4A3, COL5A1, COL7A1, COL8A2, COPS5, CORO1A, CRKL, CRP, CSNK1D, CSNK1E, CTSB, CTSH, CXCL10, CXCL12, DAG1, DAXX, DCN, DCTN1, DKK1, DOCK2, DST, EED, EFEMP1, EFEMP2, ELANE, ELF1, ELN, EMD, EPB41L3, ERBIN, ERG28, EWSR1, F2, FABP5, FAM107A, FBLN1, FBLN2, FBLN5, FBN1, FBN2, FCGRT, FDFT1, FGA, FGB, FGF1, FGF18, FGF2, FGF9, FHL2, FKBP1A, FN1, FNBP1, FSTL3, FYN, GDF9, GNAQ, GOPC, GRIA2, GRN, GTF2I, GTF3C1, H1-5, H2BC11, H2BC21, HCK, HMGA1, HRNR, HSD17B10, HSPG2, IBTK, IGF1, IGF1R, IGF2, IGFBP1, IGFBP3, IGFBP4, IGFBP5, IGFBP6, IGFBP7, IL10, IL4, INS, IRF1, ITGA2, ITGA5, ITGA9, ITGAV, ITGAX, ITGB1, ITGB3, ITGB4, ITGB5, ITGB6, ITGB7, JAG1, JAG2, JUN, KAT5, KAT7, KDR, KHDRBS1, KIAA0408, KLHL12, KRT20, KRTAP4-12, L1CAM, LAMA1, LAMA2, LCAT, LEP, LMNA, LMNB1, LOX, LRP1, LRP6, LTBP1, LUC7L2, LYN, MATN2, MATN3, MATN4, MFAP2, MIA, MICAL1, MMP2, MUSK, MYBPC3, MYH9, MYL9, NAE1, NARF, NCAN, NGF, NID1, NID2, NIF3L1, NME2, NOTCH1, OBSCN, ORM1, OSBP2, PAEP, PDCD11, PDGFA, PDGFB, PDIA6, PDLIM1, PFN2, PKN1, PLAT, PLCG2, PLEC, PLG, POLA2, POLR2L, PPIA, PRELP, PRKAR2A, PRKCA, PRKCB, PRKCD, PRKCZ, PRKD1, PRMT1, PRRC2A, PSEN1, PTN, RB1, RIBC2, RIF1, RPS6KB1, RPS6KB2, RYR2, RYR3, S100A10, S100A7, S100A8, S100A9, SERPINE1, SGTA, SHC1, SMG1, SNCA, SNCB, SP1, SPARC, SPTAN1, SPTBN1, SREBF1, SRSF1, SRSF9, SSBP1, STC2, SUB1, SYNE1, TCAP, TF, TGFB1, TGFB2, TGFBI, TGFBRAP1, THBS1, TMPO, TNC, TOR1AIP1, TP53, TRIB3, TRIM63, TRIP10, TSHR, TTN, TTR, TUBGCP3, UNC119, UPF1, USO1, VAV1, VEGFA, VIM, VTN, WAS, YWHAZ, ZNF239
Column: M900008-MCP200_Supplemental_Table_6.xls-Sheet1-Unnamed_3
Caption: [Supplemental Data]

Paper: PMC2816023
